Gene lists read by software from the paper's tables and supplementary files (Rummagene). Names were converted to human gene symbols, whatever the organism studied; row order is not kept.

Genes (7): OLIG2, SOX2, TUBB3, DCX, GFAP, FUT4, PROM1
Column: pone.0151274.s014.docx-0-Name
Caption: X-100 diluted in PBS. Then, cells were incubated overnight with the appropriate primary antibody (**S2 Table**)  Antibody list.(DOCX)  Click here for additional data file

Paper: PMC4783030
